Paper: PMC8085404
Source: Rummagene, which extracts columns of genes from supplementary tables. Genes are given as human symbols even where the study used another organism, and not in the table's order.

Column: fonc-11-584896.nxml--Gene
Caption: The final 15 signature genes as well as corresponding coefficients were listed in **Table 2**  Genes and coefficients of the molecular subtyping modelTP63KRT14ANXA8L2KRT5SERPINB13SNAI2KRT6APKP1(Intercept)SPINK1CD55NKX2-1MUC1GPR116PNMA2TMC5
Genes (15): ANXA8L1, TP63, SERPINB13, TMC5, NKX2-1, ADGRF5, KRT14, SPINK1, MUC1, KRT6A, PKP1, PNMA2, KRT5, CD55, SNAI2
